Paper: PMC4147327
Source: Rummagene, which extracts columns of genes from supplementary tables. Genes are given as human symbols even where the study used another organism, and not in the table's order.

Column: oncotarget-05-4337-s002.xls-Up-Unnamed_1
Caption: defined using public available gene expression profiles (GSE982). Differentially expressed probe sets were identified (**Supplementary Table 1**)
Genes (228): ZNF440, PARD3, CTNNA3, SMPD1, COL9A2, ISG20, CYP2C9, RIN2, SIGLEC1, ANKEF1, GALNT14, ATP8A1, TRD, RUNX3, XDH, IL2RG, SREK1IP1, NENF, ARHGEF10, TMC7, RFX2, A2M, B4GALT6, CAMKMT, ALG13, VEGFA, EPX, PTPRD, DYRK1A, DACT1, DEAF1, STX7, ACVR1B, CLC, LGALSL, LPAR6, KDM4D, CLEC1A, CST7, SERHL2, F2RL2, CEACAM6, NR0B1, PLP1, STX6, NCK1, RIN3, TUBGCP3, AGFG1, L1CAM, TNKS, CTSD, KCNA4, POU3F1, PIEZO2, COL6A1, PCSK2, WLS, CD24, GDF10, ARAP2, GABRA5, SPRR1A, HRH4, CHL1, SERPINE2, MID1, RYBP, OR7A5, CPB2, KRCC1, TROAP, FAM216A, FUT8, TKTL1, IGFBP2, FAT4, ARFGAP3, CBFA2T3, IGF1, DAB2, CCND1, PCDHB12, PYGO1, CD28, SLC12A7, DDIT4, CYP26B1, HTN1, ATP2C2, VPS11, TCL1A, GH1, CPA3, CHRM5, KANK3, OR1E1, SEMA4G, SERINC5, SLITRK3, GUCY1B1, XIAP, TNFSF4, PRKG2, TYRO3, CHST15, MAPT, PRSS12, COL8A1, JAG1, ORAI2, RARB, TRIO, PRG2, TPM2, CLCN4, MFNG, HSPB7, TASP1, XRCC4, DAPK1, C7, PGAP1, DNAJC16, GCG, ENTPD7, TBC1D4, PTPRB, ZBTB20, PAWR, CXCL12, RET, CERT1, ELAVL2, TFPI, GTF2IRD1, SLC20A1, GSTA3, ADRA2A, OLAH, CPN2, ADAM18, KCNMA1, BPIFA1, TMPRSS15, ADAM12, MLC1, SLC10A2, SNTB2, SERTAD2, GTPBP1, MYOZ1, ART3, GJC1, ARHGAP28, RAD54B, ABI2, FGB, SLC4A4, OAS2, KAZN, PLCL2, RBMX2, PLAAT3, TNFSF10, CD44, APPBP2, SCN11A, SLC16A10, AGRN, SCAMP1, CEBPE, RRP8, CDH11, TCF7L2, ERP44, DHRS7, PDGFC, ARHGAP22, PLXND1, SLC11A2, CHAC1, CBS, SUCO, OR52A1, MUC1, PER1, GBA3, N4BP2L2, SMAD5, SUSD4, KHK, NFATC4, DNAJC1, KIF2A, GAS1, KIR2DL5A, TTYH1, HIF3A, LTF, MEF2C, HEYL, S100A2, HMGCS2, CCND2, HERC6, LGALS8, KLHL23, VPS50, GPR176, CYB561, ABHD2, SMARCA1, FOXE3, SSX2IP, LIPE, CALR, ITM2A, CIZ1, TNFSF18, MIS12, GGPS1, CD3D, CALML3, IGLL1, WDR33, IGFBP5, IL1R2

Column: oncotarget-05-4337-s002.xls-Down-Gene_Symbol
Caption: defined using public available gene expression profiles (GSE982). Differentially expressed probe sets were identified (**Supplementary Table 1**)
Genes (42): SLC22A2, FKBP1A, GAB1, CDC42BPA, DEFA6, ATM, NNT, SEL1L3, S100A10, IL13RA1, IGF2BP3, TMEM14A, ST3GAL6, CLIP1, GNG10, UBQLN4, ADK, TP53TG5, RPL27A, SLC13A4, IGFBP7, ADAM9, HNRNPH2, SLC25A24, PTP4A1, ZNF10, FGFR1, HIBCH, ACAA2, RAPGEF3, MYLIP, KRIT1, ABCC4, TSSK2, DOCK6, KCNJ9, ABCA1, RAD23B, PAK1IP1, KLHL24, LIN7C, ADISSP
